Paper: PMC5572132
Gene lists read by software from the paper's tables and supplementary files (Rummagene). Names were converted to human gene symbols, whatever the organism studied; row order is not kept.

Column: v1.xml-Table_2-Unnamed_0
Genes (5): ITGB1 THY1 GAPDH NT5E CD34
